Paper: PMC11834232
Source: Rummagene, which extracts columns of genes from supplementary tables. Genes are given as human symbols even where the study used another organism, and not in the table's order.

Column: 12967_2025_6178_MOESM1_ESM.docx-0-Gene_symbol
Genes (1093): AATF, ABCC9, ACAD9, ACKR5, ACTG1, ACTR3, ACVR1C, ACY1, ADAR, ADGRF5, ADGRG4, ADGRL2, ADGRV1, ADM5, ADNP, ADRM1, AHSP, AIP, AK1, AK2, AKAP14, AKAP8L, AKT1, ALAD, ALDH3B2, ALG10B, ALG3, ALG8, ALK, ALKBH8, AMZ2, ANG, ANKLE2, ANKRD11, ANKRD17, ANKRD24, ANKRD46, ANKRD6, AP2S1, APH1A, APLNR, APMAP, APOBEC2, APOO, APRT, AR, ARF3, ARF6, ARHGAP11A, ARHGAP21, ARHGAP5, ARHGEF18, ARID1A, ARID2, ARID4A, ARIH1, ARL14EPL, ASH2L, ASNSD1, ASXL2, ATF4, ATG13, ATG16L1, ATG3, ATG5, ATP5PF, ATP6V0C, ATP6V0E1, ATP6V1G3, ATP6V1H, ATR, ATXN2L, ATXN7L2, AUP1, AURKA, AURKB, AVPR2, AXIN1, B2M, B3GALT4, B3GAT3, B3GLCT, BANK1, BARHL2, BATF2, BBX, BCORL1, BECN1, BIRC2, BLCAP, BLVRA, BLVRB, BMP8A, BOLL, BPNT1, BPTF, BRAF, BRD7, BRINP2, BRWD3, BTG2, BUD23, C12orf56, C1orf35, C3AR1, C5orf47, C6orf136, C6orf52, CA9, CACHD1, CALR, CAPN11, CAPN8, CAPZA3, CARM1, CASK, CASP7, CASP8, CASS4, CAT, CBLB, CBLL1, CBX4, CCDC134, CCDC137, CCDC187, CCKAR, CCL1, CCL2, CCL23, CCL24, CCL27, CCNA2, CCNC, CCNDBP1, CCP110, CCR2, CCR7, CCR9, CCS, CD274, CD36, CD44, CD47, CD58, CDC7, CDC73, CDK12, CDK2, CDK20, CDK3, CDK5, CDK9, CDKL3, CDKN1A, CDKN2A, CDKN2C, CEACAM6, CEBPG, CENPC, CENPF, CENPQ, CEP57L1, CETN1, CFAP73, CFAP92, CFDP1, CFLAR, CHCHD7, CHD8, CHIC2, CHMP5, CHRAC1, CHTF8, CIC, CKMT1B, CKS1B, CLDN22, CLPSL2, CMIP, CMTM6, CNOT11, CNOT8, CNTD1, CNTN6, COCH, COG8, COL17A1, COL23A1, CPSF4, CPSF7, CR1L, CR2, CRCP, CREB1, CREB3L2, CRKL, CRLF3, CROCC, CRTC1, CRTC3, CRYGC, CS, CTBP1, CTNNA1, CTPS1, CUL5, CWC22, CWC27, CWF19L1, CXCL3, CXCL8, CXCL9, CXCR3, CXXC1, CYB5R2, CYLD, CYP2A7, CYP4F11, DBP, DCAKD, DDI2, DDX20, DDX42, DERL2, DGKA, DGKZ, DHH, DHRS4L2, DLST, DMAC1, DNAJA2, DNAJC5, DNASE1L3, DNTTIP2, DOK7, DPF2, DPM2, DPPA5, DRICH1, DSCC1, DTX3L, DUSP6, DYRK1A, DYRK3, E2F1, EDEM2, EDEM3, EEF1B2, EEF2, EEFSEC, EGR2, EI24, EIF2AK2, EIF2AK3, EIF2AK4, EIF2S1, EIF3D, EIF3L, EIF4H, ELAVL1, ELMO2, ELOA, ELP2, ELP4, ELP5, ENPP2, ENTPD1, ENTPD6, EPC1, EPG5, EPHA8, EPS15L1, EQTN, ERAP1, ERBB2, ERBIN, ERH, ERI1, ERO1A, EVPL, EXOC7, F10, F11R, FADD, FAM170B, FAM234B, FAM47C, FAM53B, FAM86B1, FARSA, FARSB, FAXC, FBRS, FCHO2, FFAR2, FGF12, FGFR2, FGFR4, FHOD3, FIP1L1, FIS1, FITM2, FLCN, FLOT2, FNBP4, FOXB1, FOXM1, FOXO3, FSD1, FSHB, FURIN, FYN, FZD3, FZD4, GABPA, GABPB1, GABRB3, GALE, GALNT15, GCG, GHRHR, GIGYF2, GLIPR1L2, GMIP, GML, GNA11, GNB2, GNE, GNG12, GNL2, GNRH1, GOSR1, GOSR2, GPAA1, GPBP1L1, GPI, GPN1, GPR31, GPR34, GPSM3, GPX1, GPX4, GPX8, GRAMD1B, GRK5, GRK6, GRM4, GRM6, GRSF1, GSK3B, GSS, GTF2H1, GTF2H5, GTF2I, GTPBP3, GUCY2C, H1-1, H2AC13, H2AC6, H2AZ1, H2BC17, H3-3A, HAGH, HAPSTR1, HCK, HCLS1, HDAC5, HECTD2, HES7, HGSNAT, HINT1, HIPK1, HIPK2, HIVEP1, HLA-A, HLA-E, HLA-F, HNRNPAB, HNRNPF, HNRNPH1, HOXC11, HSD17B10, HSD17B12, HSD17B13, HSD17B4, HSP90B1, HSPA13, HTR1D, IARS1, ICAM1, ICE1, ICOSLG, IFNA8, IFNAR1, IFNAR2, IFNGR1, IFNGR2, IFTAP, IGSF11, IKBKB, IKBKE, IKBKG, ILK, ILRUN, IMPG1, INCENP, INPP4B, INPP5B, INSR, INTS10, IPMK, IPO11, IPO13, IQSEC1, IRAK3, IREB2, IRF1, IRF2, IRGM, ITGAV, ITPK1, ITPR3, JAK1, JAK2, JMJD6, JUN, KANSL1, KANSL1L, KANSL2, KASH5, KCNH8, KCNK5, KCNMA1, KCNRG, KCTD2, KCTD5, KDM1A, KDM5A, KEAP1, KHDRBS1, KIAA0586, KIF11, KIF20B, KIF3A, KIRREL1, KLF2, KMT2B, KMT2C, KMT2D, KPNA1, KRIT1, KRT37, KRTAP23-1, KRTAP24-1, KRTAP5-1, LAIR1, LAMB1, LAMTOR1, LAMTOR4, LAMTOR5, LARP4, LATS2, LBR, LCE1A, LDLRAD3, LEF1, LEMD2, LILRA1, LILRA3, LIMA1, LIMD1, LINGO3, LMAN2, LMBR1L, LMTK2, LPCAT2, LRFN3, LRP10, LRRC8A, LRRN3, LRRTM4, LRTM2, LSM12, LTA4H, LUZP4, LYPD1, LZTR1, MAD2L1, MADCAM1, MAEA, MAGEC3, MAJIN, MAN2A1, MAP2K2, MAP2K3, MAP2K5, MAP3K1, MAP3K5, MAP4K2, MAP7D3, MAPKAP1, MARCKSL1, MAST2, MAT2B, MATR3, MAU2, MBNL1, MBNL2, MBTPS2, MC1R, MCL1, MCM10, MDFIC, MED12, MED13, MED16, MED19, MED22, MED23, MED24, MED7, MEGF8, MEIOC, MEMO1, MEN1, MET, MICAL2, MIPOL1, MITF, MLANA, MLEC, MLF1, MLYCD, MOGS, MPG, MPLKIP, MPP3, MPRIP, MRPL14, MRPS21, MSH2, MSN, MSRB1, MT1B, MTCH1, MTMR11, MUC1, MYC, MYF6, MYH9, MYLIP, MYLK, MYO1B, N4BP1, NAA30, NADK, NAMPT, NANS, NAPG, NAT14, NCBP2, NCKAP1, NCSTN, NEK11, NEK2, NELFB, NELFE, NEURL3, NF1, NF2, NFIC, NFIX, NHLRC3, NHLRC4, NID2, NIFK, NIP7, NIPBL, NKX6-3, NLGN3, NLK, NLN, NLRC5, NME2, NME5, NME7, NMT2, NOP53, NPRL2, NPRL3, NPTXR, NR2F6, NR4A3, NRBF2, NSDHL, NT5C2, NUAK2, NUDCD2, NUDT11, NUDT5, NUP93, OBSCN, ODAD3, ODC1, OIP5, OPCML, OPRK1, OPRPN, OR1D4, OR1F1, OR1G1, OR2A14, OR2J2, OR3A2, OR51Q1, OR52I2, OR5B3, OR6Y1, ORM1, OS9, OSGEPL1, OTC, OTOA, OTULIN, P2RY11, PADI4, PAK1IP1, PAK2, PAM16, PAOX, PARN, PAX3, PBRM1, PCBP2, PCDHB7, PCGF6, PCIF1, PCP4, PDE7A, PDIA3, PDP1, PDZK1IP1, PFKFB3, PFKL, PHF1, PHF12, PICALM, PIGK, PIGS, PIGU, PIH1D1, PIK3C3, PIK3CA, PIP5K1C, PITX2, PKD1, PLA2G4B, PLD3, PLPP2, PMAIP1, PMEL, PODN, PON2, POU1F1, POU2F1, PPARD, PPCS, PPIP5K2, PPM1G, PPM1J, PPM1L, PPP1CB, PPP1R15A, PPP1R8, PPP2R1A, PPP2R2D, PPP2R3C, PPP3CC, PPP3R1, PPP4C, PPP4R2, PRDM10, PRDX1, PRG2, PRKAB2, PRKCQ, PRKD2, PRMT2, PRMT7, PROM2, PRPF40A, PRRC2A, PRSS23, PRTN3, PSENEN, PSMA6, PSMB3, PSMB5, PSMB8, PSMC2, PSMC4, PSMD14, PSME1, PSME2, PSORS1C1, PSTPIP2, PTAR1, PTF1A, PTGER4, PTK7, PTPN1, PTPN11, PTPN14, PTPN2, PTPRQ, PUS7L, QKI, RAB13, RAB1A, RAB25, RAB7A, RAD1, RAD21, RAD51D, RAET1L, RAF1, RALGDS, RARG, RARS2, RASA2, RBBP4, RBBP5, RBCK1, RBIS, RBKS, RBM18, RBM34, RCE1, RCOR1, RECQL4, RELA, RER1, RFPL4B, RFX6, RFXANK, RFXAP, RGMB, RGP1, RHBDL2, RIPK1, RIPK2, RMP64, RND2, RNF146, RNF20, RNF31, RNF38, RNF39, RNPS1, ROBO1, ROCK1, ROM1, ROPN1, RPAP2, RPL10, RPL10A, RPL13, RPL15, RPL18, RPL18A, RPL21, RPL22L1, RPL23, RPL23A, RPL24, RPL3, RPL34, RPL35A, RPL38, RPL7A, RPL8, RPL9, RPLP0, RPLP1, RPP25L, RPS10, RPS19, RPS29, RPS6KB1, RPTOR, RRAGA, RRP36, RRS1, RSF1, RSPH1, RTF1, RUNX1T1, RWDD1, S100G, SAFB, SAMD15, SBF1, SCAMP2, SCD, SCMH1, SCRIB, SCYL1, SEC11C, SEC22A, SEC23B, SEC61A1, SEL1L, SELENOT, SEMA4D, SEMA6B, SEMA7A, SENP1, SEPHS1, SEPSECS, SERPINB9, SETD2, SETD9, SETDB1, SFTPA2, SGMS2, SHISA4, SKA3, SLC12A2, SLC1A5, SLC1A7, SLC23A3, SLC25A51, SLC2A1, SLC2A3, SLC33A1, SLC35A1, SLC4A10, SLC4A7, SLC5A9, SLC7A11, SLITRK4, SMAD2, SMARCA4, SMARCA5, SMARCB1, SMARCE1, SMC3, SMG1, SMIM29, SNAPIN, SNRPE, SOAT2, SOCS1, SOCS3, SOD2, SOX10, SOX11, SOX4, SP1, SPAG1, SPATA2, SPDEF, SPEN, SPMIP4, SPNS1, SPOP, SPPL2C, SPRED1, SPRY4, SPTLC1, SPTLC2, SQSTM1, SRP19, SRP54, SRP9, SRPK1, SRPRA, SRRD, SSU72, ST18, STAM, STAT1, STAT2, STAT3, STEEP1, STK11, STK17B, STK36, STK38, STK40, STRADA, STRN4, STUB1, STX17, STYXL1, SUGP2, SULT1A1, SULT1A3, SULT1E1, SULT6B1, SUPT4H1, SUPT6H, SV2B, SWI5, SYNPO, SYTL2, SYVN1, TAAR8, TAAR9, TACC3, TACR2, TAF1, TAF1L, TAF3, TAF5, TAF7, TAF8, TAP1, TAP2, TAPBP, TAPBPL, TARS1, TBC1D10B, TBC1D22A, TBK1, TBL1X, TBP, TBXAS1, TCAF1, TCEA1, TCEAL7, TCF24, TCHHL1, TCOF1, TEAD1, TEN1, TERT, TEX35, TFRC, TGFBR1, TGIF1, TGIF2, TGIF2LX, TIAL1, TIMP1, TIPARP, TK1, TK2, TLCD1, TLR10, TLR5, TM2D1, TM2D3, TM4SF1, TMC3, TMED10, TMED2, TMED5, TMEM127, TMEM134, TMEM14C, TMEM165, TMEM209, TMEM230, TMEM41B, TMX2, TNFRSF12A, TNFSF9, TNIK, TNK1, TOMM6, TOPAZ1, TOR1AIP1, TP53TG5, TPST2, TRAF1, TRAF2, TRAF3, TRAF6, TRAK1, TREX1, TRHDE, TRIM23, TRIP11, TRIP13, TRPM7, TSC1, TSC2, TSLIG3B, TSR1, TSSK2, TSTD2, TTC33, TTLL5, TTPAL, TUBB2B, TVP23B, TXNDC15, TXNL4A, U2SURP, UBA6, UBE2A, UBE2G2, UBE2H, UBE2J1, UBE2J2, UBE2K, UBE2N, UBE2R2, UBL5, UBQLN1, UBR4, UBR5, UBTD1, UCKL1, UGGT1, UGP2, UNC50, UNC79, UQCC2, URI1, USP10, USP18, USP19, USP22, USP24, USP31, UXS1, VAMP7, VAPA, VGLL4, VHL, VN1R1, VN1R4, VPS11, VPS16, VPS26C, VPS29, VPS33A, VPS37D, VPS4B, VPS8, WAC, WDR20, WDR24, WDR26, WDR33, WDR4, WDR48, WDR74, WNK1, WNT10B, WWTR1, XPNPEP1, XRCC1, XRCC2, XRCC4, XRCC5, XRN1, XYLB, YES1, YLPM1, YPEL2, YPEL5, YWHAZ, YY1, ZBED8, ZC3H12C, ZC3H18, ZC3HAV1, ZFAND6, ZFYVE28, ZKSCAN2, ZNF124, ZNF148, ZNF154, ZNF281, ZNF415, ZNF430, ZNF433, ZNF473, ZNF519, ZNF561, ZNF566, ZNF619, ZNF676, ZNF689, ZNF716, ZNF728, ZNF827, ZNF850, ZSCAN18
